Paper: PMC6385204
Source: Rummagene, which extracts columns of genes from supplementary tables. Genes are given as human symbols even where the study used another organism, and not in the table's order.

Column: 41419_2019_1427_MOESM1_ESM.xlsx-Differential_Data-Annotation
Caption: genes were downregulated in MCF7KD cells compared with MCF7 cells (Fig. 3a, Supplementary Table **S1**)  Table S1
Genes (466): AASS ABCD3 ABHD14B ABHD16A ACOT1 ACOT2 ACTA2 ADAM10 ADAMTS1 ADCK2 ADGRV1 ADSS1 AFTPH AHRR AJUBA AKNA AKR1C1 AKR1C2 ALCAM ALDH4A1 ALDH6A1 AMD1 AMOT ANAPC16 ANXA1 APH1A APOM AQP1 ARFGAP2 ARID4A ARID4B ARL2BP ARMCX5-GPRASP2 ARNT2 ARPC5 ASNS ASPM ASS1 ATF5 ATG13 ATP11B ATP1B1 ATP2B1 ATRAID ATRX BASP1 BAZ1A BBX BCL2L13 BCLAF1 BDNF BEX1 BEX2 BORCS8 BTBD6 BTRC C12orf57 C1orf56 C2orf68 CALD1 CAND2 CAPG CARNMT1 CBS CCDC159 CCDC9B CCN2 CCND1 CCNL1 CD99L2 CDK6 CDT1 CEBPB CELF1 CELF2 CELF4 CENPF CEP170 CHCHD5 CHD1 CHORDC1 CHST14 CIRBP CITED2 CLTC CNN2 CNOT11 CNOT2 COL8A1 COMT COMTD1 COQ4 COX6A1 CP CPEB1 CSNK1A1 CTBP1 CTNNB1 CYB561A3 CYB5R1 CYBA CYP1B1 CYRIB DCUN1D1 DDB2 DDIT4 DDRGK1 DDX3X DGCR6 DHRS12 DHRS13 DHRS4 DHRS4L2 DHX15 DMAC2L DNAJC2 DNAJC4 DNPH1 DNTTIP2 DPH5 DTD1 DUSP6 DYRK1A ECI1 EEIG2 EFNB2 EIF4A2 EIF4EBP1 EIF4ENIF1 EIF4G2 EIF5 ENC1 ENY2 EPHX2 ETS1 ETV1 EWSR1 EXOC5 FAHD2A FAHD2B FAM228B FAM50A FAM91A1 FBN2 FBXO33 FBXW4 FCGRT FGFR2 FGGY FIBP FKBP10 FLCN FMNL1 FMR1 FOXRED2 FRMD4A FTH1 FXR1 GAA GBA1 GDF15 GGACT GGNBP2 GLB1 GNAI2 GOLGA4 GPRASP2 GTPBP2 H1-0 HAUS5 HBE1 HDAC6 HIF1A HINT2 HIVEP1 HLA-DMA HLA-DPA1 HMGN2 HNRNPA3 HNRNPU HSD17B8 HSP90AA1 HSP90B1 HSPA1A HSPA1B HSPA5 HSPD1 HSPH1 ID1 ID4 IDNK IER5L IFI27L1 IFITM3 IL17RC IL6ST INHBE INTS7 IQGAP2 KCTD12 KIF14 KLF11 KLF9 KLHL22 KMT2E KPNA4 KRTAP1-1 LAMP3 LARP6 LETMD1 LGALS3BP LIMK2 LMAN1 LMAN2L LONP1 LOXL1 LRRC24 MAN1B1 MANEAL MAP2K4 MAP3K7 MAPK8IP2 MBNL1 MBNL2 MEF2A MEST METTL2B METTL6 MGAT2 MICALL1 MKLN1 MOV10 MR1 MSRB2 MTA1 MTAP MTF2 MTHFD1L MTHFS NAA15 NAGLU NEMF NFIB NFIX NHSL1 NICN1 NIPBL NIT1 NOL8 NOP53 NOP58 NUFIP2 NUPR1 OBSL1 OSCP1 PAFAH1B1 PAK3 PAPOLA PCDH9 PCED1A PCK2 PCNX2 PCYOX1L PDCD10 PDIA3 PDIA4 PDLIM5 PGLS PHF3 PHGDH PHIP PICALM PIGH PIGS PIGZ PKM PLAT PLEKHA1 PLEKHG4 PLK3 PLOD2 PLS3 PMM1 PNISR PNN POLR3C POLR3G POU6F1 PPIA PPIG PPIL2 PPP1CB PPP1R3E PPP2R5C PPP3CA PPP4R2 PRAF2 PRDM16 PRKAB1 PRPF40A PSMD1 PSPH PTBP2 PTEN PURA PURB PXMP2 R3HCC1 RAB15 RAB18 RAB1A RAB6A RAB6C RAB6D RAD1 RAD23A RAD51B RAPGEF2 RBKS RBM25 RBM27 RBM39 RBMS1 RBMX RBMXL1 RBPMS RDM1 RFXANK RIF1 RNASEH2A RNASEH2C RND3 RNF11 RNF121 RNF157 RNF32 RNF5 RNF7 RPL39L RPSA RSRC2 RUSF1 S100A6 S100P SAP30BP SAT1 SBNO1 SDSL SEC62 SEMA3A SEPTIN7 SERPINB6 SERPINF1 SESN2 SF3B1 SFRP1 SGK1 SH3GLB1 SHC2 SHISA2 SHMT2 SIRT5 SLC12A4 SLC16A4 SLC1A4 SLC39A10 SLC3A2 SLC43A1 SLC48A1 SLC7A1 SLC7A3 SLMAP SMC3 SMOX SORBS1 SP3 SPATA20 SPEN SPIN4 SQSTM1 SRD5A1 SRPRA ST20-MTHFS ST7L STAG1 STAG2 STT3B SUMF2 SURF1 SYNCRIP SYNGR1 TAF1D TAOK1 TAP1 TCEA2 TCF12 TCF19 TCF4 TCTA TCTN1 TENT4B TEP1 THOC2 TIA1 TINF2 TJP1 TK1 TMEM129 TMEM14C TMEM167B TMEM222 TMEM268 TMEM47 TNFRSF9 TNPO1 TOP1 TOP2B TPM1 TPR TRA2B TRIB3 TRIM32 TRPS1 TTC3 TTC39A TUBA4A TUBB6 TUBB8 TYK2 U2SURP UBE2D2 UBE3B UPF2 UQCRH UQCRHL USO1 USP15 USP16 USP47 VPS35L WAPL WARS1 WASHC4 WDR13 WDR45 WWP1 XPR1 XRN2 YBEY ZBTB20 ZC3H11A ZC3H15 ZFC3H1 ZFHX3 ZFP36L1 ZNF148 ZNF226 ZNF232 ZNF267 ZNF281 ZNF292 ZNF329 ZNF346 ZSCAN18 ZSWIM6 ZSWIM7

Column: 41419_2019_1427_MOESM1_ESM.xlsx-Diff_Data_UP-Annotation
Caption: genes were downregulated in MCF7KD cells compared with MCF7 cells (Fig. 3a, Supplementary Table **S1**)  Table S1
Genes (231): AASS ABCD3 ADAM10 ADAMTS1 AFTPH ALCAM AMD1 ANXA1 AQP1 ARID4A ARID4B ARL2BP ARPC5 ASPM ATP11B ATP1B1 ATP2B1 ATRX BASP1 BAZ1A BBX BCLAF1 BDNF CALD1 CAPG CARNMT1 CCN2 CCND1 CCNL1 CDK6 CELF1 CELF2 CELF4 CENPF CEP170 CHD1 CHORDC1 CITED2 CLTC CNN2 CNOT2 COL8A1 COX6A1 CP CSNK1A1 CTNNB1 CYP1B1 CYRIB DCUN1D1 DDX3X DHX15 DNAJC2 DNTTIP2 DUSP6 DYRK1A EEIG2 EFNB2 EIF4A2 EIF4G2 EIF5 ENC1 ENY2 ETS1 ETV1 EWSR1 EXOC5 FAM91A1 FBN2 FBXO33 FGFR2 FMNL1 FMR1 FRMD4A FXR1 GGNBP2 GNAI2 GOLGA4 HBE1 HIF1A HIVEP1 HNRNPA3 HNRNPU HSP90AA1 HSP90B1 HSPA5 HSPD1 HSPH1 ID1 IER5L IFITM3 IL6ST IQGAP2 KCTD12 KIF14 KLF9 KMT2E KPNA4 KRTAP1-1 LMAN1 MAP2K4 MAP3K7 MBNL1 MBNL2 MEF2A MEST MGAT2 MKLN1 MTAP MTF2 NAA15 NEMF NFIB NFIX NIPBL NOL8 NOP58 NUFIP2 PAFAH1B1 PAK3 PAPOLA PCDH9 PDCD10 PDIA3 PDIA4 PDLIM5 PHF3 PHIP PICALM PKM PLEKHA1 PLK3 PLOD2 PLS3 PNISR PNN POLR3G PPIA PPIG PPP1CB PPP2R5C PPP3CA PPP4R2 PRPF40A PSMD1 PTBP2 PTEN PURA PURB RAB18 RAB1A RAB6A RAB6C RAB6D RAPGEF2 RBM25 RBM27 RBM39 RBMS1 RBMX RBMXL1 RBPMS RIF1 RND3 RNF11 RPSA RSRC2 S100A6 SAT1 SBNO1 SEC62 SEMA3A SEPTIN7 SF3B1 SFRP1 SGK1 SH3GLB1 SHISA2 SLC39A10 SLC48A1 SLMAP SMC3 SMOX SORBS1 SP3 SPEN SRPRA STAG1 STAG2 STT3B SYNCRIP TAF1D TAOK1 TCF12 TCF4 TENT4B THOC2 TIA1 TJP1 TMEM167B TNPO1 TOP1 TOP2B TPM1 TPR TRA2B TRPS1 TTC3 TUBA4A TUBB6 U2SURP UPF2 USO1 USP15 USP16 USP47 WAPL WASHC4 WWP1 XPR1 XRN2 ZBTB20 ZC3H11A ZC3H15 ZFC3H1 ZFHX3 ZFP36L1 ZNF148 ZNF267 ZNF281 ZNF292 ZSWIM6

Column: 41419_2019_1427_MOESM1_ESM.xlsx-Diff_Data_Down-Annotation
Caption: genes were downregulated in MCF7KD cells compared with MCF7 cells (Fig. 3a, Supplementary Table **S1**)  Table S1
Genes (235): ABHD14B ABHD16A ACOT1 ACOT2 ACTA2 ADCK2 ADGRV1 ADSS1 AHRR AJUBA AKNA AKR1C1 AKR1C2 ALDH4A1 ALDH6A1 AMOT ANAPC16 APH1A APOM ARFGAP2 ARMCX5-GPRASP2 ARNT2 ASNS ASS1 ATF5 ATG13 ATRAID BCL2L13 BEX1 BEX2 BORCS8 BTBD6 BTRC C12orf57 C1orf56 C2orf68 CAND2 CBS CCDC159 CCDC9B CD99L2 CDT1 CEBPB CHCHD5 CHST14 CIRBP CNOT11 COMT COMTD1 COQ4 CPEB1 CTBP1 CYB561A3 CYB5R1 CYBA DDB2 DDIT4 DDRGK1 DGCR6 DHRS12 DHRS13 DHRS4 DHRS4L2 DMAC2L DNAJC4 DNPH1 DPH5 DTD1 ECI1 EIF4EBP1 EIF4ENIF1 EPHX2 FAHD2A FAHD2B FAM228B FAM50A FBXW4 FCGRT FGGY FIBP FKBP10 FLCN FOXRED2 FTH1 GAA GBA1 GDF15 GGACT GLB1 GPRASP2 GTPBP2 H1-0 HAUS5 HDAC6 HINT2 HLA-DMA HLA-DPA1 HMGN2 HSD17B8 HSPA1A HSPA1B ID4 IDNK IFI27L1 IL17RC INHBE INTS7 KLF11 KLHL22 LAMP3 LARP6 LETMD1 LGALS3BP LIMK2 LMAN2L LONP1 LOXL1 LRRC24 MAN1B1 MANEAL MAPK8IP2 METTL2B METTL6 MICALL1 MOV10 MR1 MSRB2 MTA1 MTHFD1L MTHFS NAGLU NHSL1 NICN1 NIT1 NOP53 NUPR1 OBSL1 OSCP1 PCED1A PCK2 PCNX2 PCYOX1L PGLS PHGDH PIGH PIGS PIGZ PLAT PLEKHG4 PMM1 POLR3C POU6F1 PPIL2 PPP1R3E PRAF2 PRDM16 PRKAB1 PSPH PXMP2 R3HCC1 RAB15 RAD1 RAD23A RAD51B RBKS RDM1 RFXANK RNASEH2A RNASEH2C RNF121 RNF157 RNF32 RNF5 RNF7 RPL39L RUSF1 S100P SAP30BP SDSL SERPINB6 SERPINF1 SESN2 SHC2 SHMT2 SIRT5 SLC12A4 SLC16A4 SLC1A4 SLC3A2 SLC43A1 SLC7A1 SLC7A3 SPATA20 SPIN4 SQSTM1 SRD5A1 ST20-MTHFS ST7L SUMF2 SURF1 SYNGR1 TAP1 TCEA2 TCF19 TCTA TCTN1 TEP1 TINF2 TK1 TMEM129 TMEM14C TMEM222 TMEM268 TMEM47 TNFRSF9 TRIB3 TRIM32 TTC39A TUBB8 TYK2 UBE2D2 UBE3B UQCRH UQCRHL VPS35L WARS1 WDR13 WDR45 YBEY ZNF226 ZNF232 ZNF329 ZNF346 ZSCAN18 ZSWIM7
